Source: Rummagene, which extracts columns of genes from supplementary tables. Genes are given as human symbols even where the study used another organism, and not in the table's order.

Genes (5): PTPN22, ALDH2, CCR3, GSDMB, TRPM5
Column: 41698_2024_613_MOESM1_ESM.pdf-6-eQTL

Genes (5): CTLA4, CTSH, SH2B3, TYK2, ATP5PF
Column: 41698_2024_613_MOESM1_ESM.pdf-9-Unnamed_1; 41698_2024_613_MOESM1_ESM.pdf-9-Unnamed_2

Genes (5): GPN3, SH2B3, SPNS1, OAS1, FKRP
Column: 41698_2024_613_MOESM1_ESM.pdf-10-Unnamed_1

Genes (7): PRKD2, IGF2, CUX2, ACADM, RPH3A, CLN3, TH
Column: 41698_2024_613_MOESM1_ESM.pdf-10-Unnamed_2

Genes (5): FUT2, IL2RA, IKZF1, SIRPG, MTMR3
Column: 41698_2024_613_MOESM1_ESM.pdf-11-Unnamed_0

Genes (6): DDX59, MAGI3, PHTF1, DOK6, IL2RA, PTPN22
Column: 41698_2024_613_MOESM1_ESM.pdf-12-Unnamed_1

Paper: PMC11127926
